Paper: PMC4837395
Gene lists read by software from the paper's tables and supplementary files (Rummagene). Names were converted to human gene symbols, whatever the organism studied; row order is not kept.

Column: srep24706-s2.xls-Table_S2-Table_S2_Integrated_data_between_RRBS_and_mRNA-Seq_in_comparison_of_chemoresistant_versus_chemosensitive_cells
Caption: Supplementary Table
Genes (2040): ABAT, ABCA1, ABCB1, ABCB6, ABCC3, ABCD1, ABCG1, ABHD15, ABHD8, ABI3, ABL2, ABLIM3, ABTB3, ACAA2, ACADSB, ACD, ACKR3, ACOT7, ACOT9, ACSL1, ACSL4, ACSS1, ACTC1, ADAM11, ADAM19, ADAM9, ADAMTS1, ADAMTS10, ADAMTS12, ADAMTS19, ADAMTS2, ADAMTS3, ADAMTS6, ADAMTS9, ADAMTSL3, ADAMTSL4, ADAMTSL5, ADAP1, ADAP2, ADAT1, ADCY1, ADCY5, ADCY9, ADD2, ADD3, ADGRA2, ADGRL2, ADM, ADORA2A, ADORA2B, ADRA2C, ADTRP, AEBP1, AFAP1, AFAP1L1, AFAP1L2, AFF3, AGPAT3, AGPS, AGRN, AHDC1, AHNAK, AHNAK2, AHRR, AIFM2, AK7, AKAP12, AKIRIN2, AKR1B1, AKR1C2, AKT3, ALDH1A3, ALDH2, ALDOA, ALMS1, ALOX15, ALOXE3, ALPL, ALX1, AMIGO1, AMMECR1, AMOTL1, AMOTL2, AMZ1, ANAPC16, ANGPTL2, ANGPTL4, ANK2, ANK3, ANKH, ANKLE1, ANKRD13A, ANKRD18A, ANKRD33B, ANKRD34B, ANO2, ANO4, ANO5, ANO9, ANOS1, ANP32B, ANPEP, ANTKMT, ANTXR1, ANTXR2, ANXA2, ANXA6, AOPEP, AP1B1, AP1M2, AP2A2, AP3B2, AP4E1, APBA2, APBB1, APBB1IP, APC2, APH1B, APMAP, APRT, AQP3, AR, ARAP3, ARC, ARF5, ARFGAP3, ARFGEF3, ARHGAP1, ARHGAP10, ARHGAP20, ARHGAP23, ARHGAP31, ARHGAP35, ARHGAP36, ARHGAP4, ARHGAP6, ARHGDIG, ARHGEF10L, ARHGEF25, ARHGEF4, ARHGEF40, ARID5A, ARL10, ARL4C, ARL4D, ARMC10, ARNT, ARNT2, ARPC1B, ARRB1, ARRB2, ARRDC4, ARSD, ARSG, ARSI, ASAP1, ASB13, ASCL1, ASCL2, ASS1, ASTN2, ATF3, ATF7IP2, ATG9B, ATOSA, ATP10D, ATP13A1, ATP13A2, ATP2A3, ATP2B4, ATP2C2, ATP6V1C2, ATP8A1, ATPAF1, ATPSCKMT, ATRAID, ATRNL1, ATXN1, ATXN7L1, AUTS2, AXL, B3GALNT1, B4GALNT1, BACE2, BACH2, BAG4, BAIAP2L2, BANK1, BARHL2, BBLN, BCAP31, BCAR1, BCAR3, BCAS3, BCAT1, BCL11A, BCL2, BDH1, BDNF, BEND4, BEX1, BEX2, BEX4, BGN, BICDL2, BICRA, BIN1, BLVRA, BLVRB, BMP1, BMP4, BMP6, BMPR1B, BNC1, BNC2, BOP1, BORCS6, BRCA1, BRD3, BRME1, BRMS1L, BRSK2, BSPRY, BTBD2, BTG2, BTG3, C19orf33, C1QL1, C1orf21, C22orf23, C2CD4A, C2orf68, C3orf18, C3orf52, C8orf58, CA12, CA8, CABLES1, CACFD1, CACNA1D, CACNA1G, CACNA1H, CACNG4, CADM1, CADM4, CALD1, CAND2, CAPG, CAPN2, CARD11, CARD14, CARS1, CASZ1, CATSPER1, CAV2, CAVIN1, CAVIN3, CBFA2T3, CBR3, CBS, CBX2, CCBE1, CCDC102A, CCDC106, CCDC134, CCDC136, CCDC184, CCDC57, CCDC63, CCDC69, CCDC8, CCDC80, CCDC82, CCDC9B, CCHCR1, CCL28, CCNP, CCR10, CD151, CD47, CD58, CD70, CDC14A, CDC14B, CDC42BPG, CDC42EP1, CDC42EP3, CDC42EP5, CDC50B, CDCA7, CDH1, CDH11, CDH2, CDH3, CDIN1, CDK18, CDKL1, CDKN1C, CDX2, CDYL2, CEACAM5, CEBPD, CELF2, CELSR1, CELSR2, CERS2, CFD, CGAS, CGNL1, CHAF1B, CHCHD10, CHD5, CHMP4A, CHMP6, CHPF, CHRDL1, CHRNA7, CHRNB1, CHST1, CHST11, CHST15, CHST2, CHST3, CHST6, CHST7, CIART, CILP2, CKB, CLCF1, CLDN1, CLDN3, CLDN4, CLDN7, CLGN, CLIC2, CLIC4, CLIP2, CLIP3, CLIP4, CLMP, CLSTN2, CMBL, CMTM3, CMTM7, CMYA5, CNIH2, CNKSR1, CNKSR2, CNN1, CNN3, CNRIP1, CNTLN, CNTNAP1, COASY, COBL, COCH, COL12A1, COL13A1, COL18A1, COL4A1, COL4A2, COL5A1, COL6A1, COL6A2, COMT, COPG2, COQ10A, CORO1B, CORO2A, CORO2B, COTL1, COX14, COX4I1, COX6B1, CPA4, CPAMD8, CPEB1, CPLX1, CPNE7, CPNE8, CPOX, CPSF1, CPT1A, CPVL, CPZ, CRACDL, CRB3, CREB3L1, CREB5, CREG2, CRELD2, CRISPLD1, CRLF1, CRMP1, CRYAB, CRYL1, CSPG4, CTF1, CTHRC1, CTNNBIP1, CTNS, CTPS1, CTPS2, CTSO, CUEDC2, CUX1, CXADR, CXCL1, CXCL12, CXCL16, CXCL2, CXXC5, CYB561, CYB5R2, CYBRD1, CYP1B1, CYP26B1, CYRIA, D2HGDH, DAGLB, DAPK1, DBNDD1, DCAF12L2, DCBLD2, DCHS1, DCLK2, DDN, DDX43, DDX51, DECR1, DEGS2, DENND2A, DENND2D, DENND3, DENND5A, DEPDC7, DEPTOR, DERL3, DGAT2, DGKA, DIP2A, DIPK1B, DIRAS1, DISP2, DKK3, DLC1, DLL3, DLX3, DLX4, DLX6, DMKN, DMRTA2, DNAAF3, DNAAF4, DNAH11, DNAH14, DNAH5, DNAJA4, DNAJB6, DNAJC15, DNAJC22, DNAJC30, DNAJC4, DNAJC5G, DNAJC6, DNASE1L1, DNASE2, DNM1, DNMT3A, DOCK2, DOCK3, DOK4, DPP9, DPY19L2, DPY19L3, DPYSL2, DPYSL3, DRC11, DRC9, DRD1, DSC3, DSCAM, DSCAML1, DSE, DSG2, DST, DUS4L, DUSP5, DUSP6, DUSP7, DUSP8, DUSP9, DUXA, DYRK1B, DYRK4, DZIP1, DZIP1L, E2F8, E4F1, EBI3, EDNRB, EEIG1, EFEMP2, EFHD1, EFNA3, EFNA4, EFNA5, EFNB1, EFR3B, EGFLAM, EGFR, EGLN3, EGR2, EGR3, EHD1, EHD2, EIF4B, EIF4E3, ELAPOR1, ELAPOR2, ELAVL2, ELF3, ELFN2, ELK3, ELL2, ELMO3, ELMOD1, ELOVL4, ELOVL6, EMILIN2, EML1, EML2, EN2, ENG, ENHO, ENOSF1, ENTPD2, ENTPD8, ENTR1, EOMES, EPB41L3, EPCAM, EPDR1, EPHA1, EPHA2, EPHA4, EPHB1, EPHB2, EPHB3, EPHB4, EPN3, ERBB4, ERBIN, ERG, ERLIN1, ESPN, ESPNL, ESR1, ESRP1, ESRP2, ESYT3, ETHE1, ETS1, ETV1, ETV5, EVC, EVC2, EVI5, EXOC3L4, EXT1, EYA4, EZH2, F2R, FAAH, FABP5, FADS2, FAF1, FAHD2B, FAM107B, FAM110B, FAM110C, FAM120A, FAM120AOS, FAM120B, FAM133B, FAM135A, FAM13A, FAM167A, FAM171A1, FAM174B, FAM216A, FAM234A, FASN, FAT4, FAXC, FBLN1, FBLN2, FBN1, FBN2, FBP1, FBXL12, FBXO17, FBXO32, FBXO36, FBXO4, FBXW8, FBXW9, FCGRT, FCHSD1, FFAR2, FGD1, FGF13, FGF18, FGF2, FGF5, FGFR1, FGFR2, FHAD1, FHL1, FHL2, FHL3, FIBCD1, FIGN, FJX1, FKBP10, FLAD1, FLG, FLNB, FLNC, FLOT1, FLRT2, FLT4, FMN2, FMNL2, FMNL3, FMO5, FNDC3B, FOSL1, FOXA1, FOXD1, FOXD2, FOXG1, FOXL2, FOXO3, FOXP1, FRAS1, FRAT2, FREM2, FRMD4A, FRMD4B, FSCN1, FSD1, FSTL1, FSTL4, FUOM, FUT1, FUT4, FXYD5, FYN, FZD2, FZD5, FZD8, G0S2, G3BP1, G6PD, GABARAPL1, GABBR1, GABBR2, GABPB2, GABRA5, GABRB3, GABRG3, GAD1, GADD45G, GALC, GALE, GALNT14, GALNT2, GALNT3, GAMT, GARIN5A, GAS6, GAS7, GASK1B, GATA2, GATA3, GATM, GBX2, GCNT2, GDA, GDF15, GDI1, GDPD3, GDPD5, GEM, GFI1, GFRA1, GINS4, GJB2, GJB3, GJC1, GLDN, GLI2, GLIS3, GLRA3, GLRB, GLUL, GNA14, GNA15, GNAI1, GNAL, GNAO1, GNB4, GNE, GNG11, GNG4, GNPDA2, GNS, GOLGA7B, GOLGA8A, GOLGA8B, GOLM1, GOLT1A, GPANK1, GPC3, GPC5, GPD2, GPER1, GPR143, GPR158, GPR160, GPR176, GPR27, GPRC5C, GPRIN3, GPSM2, GPX1, GRHL1, GRHL2, GRHL3, GRIK2, GRIK3, GRIP1, GRK3, GRM4, GRTP1, GSDMD, GSDME, GSE1, GSN, GSTA4, GSTM3, GSTM4, GSTP1, GTF2A2, GTF2F1, GTF2I, GTSE1, GUCY1B1, GYG2, H2AC8, H2AJ, H2BC12, HAGHL, HAND2, HAPLN3, HAS3, HBEGF, HBQ1, HCAR1, HCN2, HCN4, HDAC4, HDAC5, HDAC9, HEBP2, HEG1, HERC1, HERC5, HFE, HGD, HHEX, HHIPL1, HID1, HIVEP2, HK2, HLA-A, HLA-B, HLA-DQB1, HLA-DRB1, HLX, HMGA1, HMGA2, HMGB3, HMGCLL1, HMOX2, HMX2, HNMT, HOOK2, HOXB2, HOXB3, HOXB4, HOXB7, HOXB9, HOXC10, HOXC13, HOXC4, HOXD4, HOXD8, HOXD9, HPS3, HR, HRH1, HS3ST3A1, HS6ST2, HS6ST3, HSD17B14, HSDL1, HSF1, HSH2D, HSPA2, HSPA4L, HSPB6, HSPB8, HTR7, HTRA1, HTT, HYDIN, IAH1, IARS1, IBA57, ICA1, ICAM1, ICAM2, ID2, ID4, IDH2, IFFO1, IFFO2, IFI16, IFITM10, IFITM3, IGF1R, IGF2BP1, IGF2BP2, IGF2BP3, IGFBP2, IGFBP3, IGFBP5, IGFBPL1, IKBKE, IKBKG, IL12RB2, IL17C, IL1RAPL1, IL31RA, IL32, IL34, IL36R, ILDR1, IMPDH1, INA, INAFM1, INHA, INPP1, INTS4, IQGAP2, IQSEC2, IQSEC3, IRAK3, IRF2BPL, IRS1, IRX2, IRX3, IRX5, ISL1, ISL2, ITGA1, ITGA3, ITGA4, ITGA5, ITGA6, ITGAE, ITM2C, ITPK1, ITPKB, ITPRIP, ITPRIPL1, ITPRIPL2, JAZF1, JCAD, JPH3, KALRN, KANSL3, KATNAL1, KATNB1, KBTBD11, KCNAB1, KCNAB2, KCNC3, KCNH2, KCNIP3, KCNJ12, KCNJ3, KCNK2, KCNK6, KCNQ5, KCNS3, KCNV1, KCTD12, KDF1, KHDRBS3, KHSRP, KIAA0040, KIAA0232, KIAA1217, KIF12, KIF13B, KIF17, KIF1A, KIF5C, KIF7, KIFC3, KIRREL1, KIRREL2, KISS1, KLF12, KLF13, KLF2, KLF4, KLF6, KLF9, KLHDC4, KLHDC9, KLHL21, KLHL29, KLHL35, KLK10, KLRG2, KMT5B, KNDC1, KRABD3, KRT19, KRT7, KRT8, KRT86, KRTCAP2, KRTCAP3, L1CAM, LAD1, LAMA1, LAMB1, LAMB3, LAMC2, LAMC3, LAMTOR5, LARGE1, LARP6, LAT2, LAYN, LCP1, LDAF1, LDAH, LDHB, LDLR, LENG9, LEO1, LFNG, LGALS1, LGALSL, LHFPL2, LHFPL4, LHFPL6, LHPP, LHX1, LHX6, LIF, LIMA1, LIMCH1, LIMS1, LIMS2, LIX1L, LLGL2, LMNA, LMO7, LMTK1, LMTK3, LMX1B, LOC728392, LONRF2, LONRF3, LOX, LOXL1, LOXL2, LPAR1, LPAR3, LPCAT2, LPL, LRATD1, LRCH2, LRP1, LRP12, LRP5, LRRC1, LRRC10B, LRRC4, LRRC45, LRRC73, LRRC75B, LRRC8C, LRRC8E, LRTOMT, LSS, LXN, LY6K, LYPD3, LYPD6B, LYRM1, LYRM4, MACF1, MACROD2, MACROH2A2, MAD1L1, MAEA, MAF, MAGED1, MAGEL2, MAGOH, MAL2, MALL, MAN1A1, MAOB, MAP1B, MAP2K1, MAP3K1, MAP3K11, MAP3K15, MAP3K8, MAP4K2, MAP4K4, MAP7, MAPK12, MAPK4, MAPK8IP2, MAPRE2, MARVELD2, MARVELD3, MATK, MBD5, MCAM, MCF2L, MCRIP2, MCTP2, MDFI, MDFIC, MDGA2, MDK, ME1, ME3, MEF2C, MEGF9, MEI1, MEIOC, MEIS2, MELTF, MERTK, METRN, METRNL, MEX3A, MFGE8, MFHAS1, MFSD6, MGA, MGAT4A, MGMT, MICAL3, MICALL1, MLPH, MLXIPL, MME, MMP14, MMP17, MNMIP1, MOB2, MOB3B, MOCOS, MOK, MOSPD3, MOXD1, MPDZ, MPP2, MPV17L, MPZL3, MRAS, MRC2, MRGPRF, MRI1, MRPL28, MRPL45, MSI2, MSLN, MSN, MSRB3, MST1R, MSX1, MSX2, MT1E, MTCL3, MTMR4, MUC5B, MXD1, MXD4, MXRA7, MXRA8, MYADM, MYB, MYEOV, MYH14, MYLK, MYO16, MYO1C, MYO3A, MYO5B, MYO5C, MYO6, MYO7B, MYO9B, N4BP1, NABP1, NACC2, NAGPA, NAP1L2, NARF, NAT14, NAV1, NAV3, NBEA, NCAM2, NCKAP5, NCOA2, NCR3LG1, NDN, NDUFA11, NEBL, NECAB1, NECTIN2, NEDD4L, NEFH, NEGR1, NEIL2, NEK9, NELL2, NES, NETO1, NEXN, NFAT5, NFATC4, NFIX, NGFR, NHERF1, NHLRC2, NID2, NINJ1, NKAIN1, NKD2, NKX2-1, NKX2-5, NLRP3, NMNAT2, NMNAT3, NOCT, NOS2, NOS3, NOTCH3, NPAS1, NPAS2, NPNT, NPR1, NPRL3, NPW, NPY1R, NR0B1, NR3C2, NR5A2, NRBP1, NRCAM, NRG1, NRG2, NRGN, NRIP3, NRP1, NSD3, NSMCE1, NT5E, NTN1, NTN4, NTNG1, NUAK1, NUDT16L1, NUDT2, NUDT7, NUDT9, NUP42, NUP50, NUP98, NXN, NYNRIN, OAF, OBSCN, OBSL1, ODC1, OLFM1, ONECUT2, ORAI2, OSBPL3, OSBPL6, OSGIN2, OSR2, OVOL1, OXLD1, OXTR, P2RX2, P2RY1, P2RY2, P2RY6, P3H2, P3H3, PABPC4L, PACS2, PACSIN1, PADI2, PAFAH2, PAIP2B, PAK1, PALD1, PALM2AKAP2, PALM3, PANX1, PAQR4, PARP11, PARP3, PARVA, PARVB, PATL1, PAX6, PAX8, PBX1, PBX3, PCBP3, PCDH19, PCDH8, PCDHA11, PCDHB8, PCDHGB5, PCSK1N, PCSK6, PCYT2, PDE10A, PDE12, PDE1C, PDE6B, PDGFB, PDGFC, PDGFD, PDK3, PDK4, PDLIM4, PDLIM7, PDPN, PDZD4, PDZRN3, PEAR1, PER2, PEX11A, PFKP, PGAP2, PGAP4, PGBD5, PGM1, PGR, PHACTR4, PHETA2, PHF10, PHF2, PHF21B, PHYHD1, PHYHIP, PHYHIPL, PID1, PIEZO1, PIEZO2, PIK3AP1, PIK3CD, PIK3IP1, PIK3R1, PIK3R2, PINLYP, PIP5K1B, PITPNA, PITX1, PITX2, PKIA, PKN3, PLA2G4A, PLAAT1, PLAAT3, PLAC8, PLAG1, PLAGL1, PLAT, PLAU, PLAUR, PLCB4, PLCE1, PLCL2, PLCXD2, PLD5, PLEKHA2, PLEKHA4, PLEKHA6, PLEKHA7, PLEKHB1, PLEKHG4, PLEKHG5, PLEKHG6, PLEKHO1, PLIN2, PLK3, PLK4, PLOD3, PLPPR5, PLS3, PLXNA4, PLXNB1, PLXND1, PM20D2, PNMA2, PNMA3, PNMA8A, PNP, PNPLA3, POLR2F, POPDC1, POR, POU4F1, PPL, PPM1E, PPM1F, PPM1H, PPP1R14A, PPP1R14C, PPP1R15A, PPP1R18, PPP1R1C, PPP1R3C, PRAME, PRDM13, PRDM16, PRDM6, PRDM8, PRICKLE2, PRIM2, PRKAG2, PRKCA, PRKCQ, PRKD1, PRLR, PRMT5, PROM2, PRR15, PRR16, PRR5L, PRRG4, PRRT2, PRRT3, PRSS12, PRSS21, PRSS22, PRTFDC1, PRXL2A, PSAT1, PSD3, PSD4, PSMB8, PSTPIP2, PTDSS2, PTGER1, PTGES, PTGFRN, PTHLH, PTK2, PTK7, PTMS, PTN, PTPN21, PTPN6, PTPRB, PTPRD, PTPRH, PTPRM, PTPRN2, PTPRR, PTPRU, PTX3, PVR, PWWP2B, PXDC1, PXDN, PYCARD, PYGL, QDPR, QRFPR, QRICH2, RAB11FIP4, RAB11FIP5, RAB20, RAB31, RAB32, RAB38, RAB39B, RAB3B, RAB6B, RADIL, RADX, RAI1, RAI14, RALB, RALGPS1, RANBP2, RANGRF, RAP1GAP2, RAPGEFL1, RARA, RARG, RASAL2, RASD1, RASGEF1A, RASGEF1C, RASGRF1, RASIP1, RASSF1, RASSF2, RBFOX3, RBM23, RBM47, RBM6, RBMS1, RBP7, RBPMS, RC3H2, RCC1, RCC2, RCN1, RCN3, REC8, REEP6, RET, RETREG1, RFTN1, RFX2, RGL1, RGS10, RGS12, RGS14, RGS20, RGS6, RGS7, RGS7BP, RHEB, RHOD, RHOF, RHOJ, RHOU, RIC8A, RILPL1, RIMKLA, RIMS2, RIN1, RIN2, RIN3, RIPOR1, RMND5B, RNASET2, RNF144A, RNF182, RNF185, RNF207, RNF208, RNF223, ROBO1, ROBO3, ROR2, RPL10, RPP25, RPRML, RPS6KA2, RPS6KA6, RRAGD, RRP7A, RSPH3, RSPO4, RTN1, RTN2, RTN4RL1, RUNDC3B, RUNX2, RUNX3, RUSC2, RXRA, RYR1, S100A10, S100A2, S100A6, S1PR1, S1PR3, S1PR5, SACK1A, SACK1F, SACS, SAMD11, SAMD3, SAMD5, SARDH, SATB1, SATB2, SBK1, SCAMP5, SCD5, SCML2, SCN4B, SCN8A, SCNN1A, SCUBE2, SDC2, SDCCAG8, SDHAF3, SDK1, SDK2, SDR16C5, SDR42E1, SEC14L1, SECTM1, SEMA3F, SEMA3G, SEMA4A, SEMA4C, SEMA4D, SEMA4F, SEMA5A, SEMA6C, SEMA7A, SENP7, SERHL2, SERPINE2, SERPING1, SESN3, SETDB1, SEZ6, SFMBT1, SFXN3, SFXN5, SGCB, SGCE, SGK1, SGPP2, SH2B2, SH2B3, SH2D2A, SH2D5, SH3GL2, SH3PXD2A, SH3PXD2B, SH3RF1, SH3RF3, SH3TC2, SH3YL1, SHANK1, SHANK2, SHANK3, SHC2, SHC4, SHF, SHH, SHROOM1, SHROOM2, SIDT1, SIGIRR, SIGMAR1, SIL1, SIM2, SIPA1, SIRPA, SIX1, SIX5, SKI, SLC12A4, SLC12A8, SLC12A9, SLC13A5, SLC15A4, SLC16A14, SLC16A3, SLC16A5, SLC16A6, SLC16A9, SLC17A7, SLC18B1, SLC1A2, SLC20A2, SLC24A3, SLC25A37, SLC26A2, SLC27A3, SLC27A6, SLC2A9, SLC35B2, SLC35C1, SLC35E4, SLC35F3, SLC35G1, SLC35G2, SLC36A4, SLC37A1, SLC38A10, SLC38A5, SLC43A2, SLC43A3, SLC44A2, SLC4A10, SLC4A4, SLC4A8, SLC5A6, SLC5A8, SLC67A1, SLC6A15, SLC6A17, SLC6A8, SLC7A2, SLC7A6, SLC9D1, SLFN12, SLFN13, SLIT2, SLIT3, SLITRK5, SMAD6, SMARCA1, SMARCD3, SMC1B, SMIM1, SMIM3, SMO, SMPD4, SMS, SMTN, SMURF1, SMURF2, SMYD4, SNAP91, SNAPC2, SNCA, SNCB, SNED1, SNU13, SNUPN, SNX9, SORBS1, SORBS3, SORL1, SOWAHB, SOX1, SOX3, SOX9, SPAG16, SPAG9, SPARC, SPATA13, SPATA18, SPATA6, SPATS2L, SPDEF, SPEG, SPINT1, SPINT2, SPIRE1, SPMIP4, SPRTN, SPRY4, SPTSSB, SREBF1, SRI, SRPX, SRR, SRRM3, SRSF4, SSBP2, SSTR5, ST14, ST3GAL1, ST3GAL2, ST3GAL5, ST6GALNAC2, ST6GALNAC3, ST8SIA4, STAG3, STARD10, STARD8, STEAP1B, STEAP4, STIM1, STK17B, STK24, STK33, STRADA, STUM, STX11, STX2, STXBP6, SUGCT, SULF1, SULT1A1, SULT2B1, SUMF2, SUMO3, SUN3, SUZ12, SVIL, SYCP1, SYDE1, SYK, SYNE4, SYNM, SYT1, SYT10, SYT12, SYT13, SYT16, SYT3, SYT7, SYTL2, TACC1, TACC3, TACSTD2, TAF1D, TAFA5, TASOR, TBC1D16, TBC1D30, TBC1D8, TBCD, TBCK, TBX18, TBX2, TBX20, TBXA2R, TC2N, TCEAL2, TCF19, TCF7, TCIRG1, TCP11, TEAD1, TEAD4, TECPR2, TEDC2, TEF, TENM2, TENM4, TENT5B, TENT5C, TESC, TET2, TFCP2, TFF1, TFF3, TFPI, TFPI2, TFR2, TGFB1I1, TGFB3, TH, THBD, THNSL2, THOC7, THSD4, TIAM2, TIMM13, TIMP2, TIMP3, TJP3, TK2, TLE3, TLE4, TLR2, TMBIM1, TMC4, TMEM101, TMEM106A, TMEM108, TMEM117, TMEM121, TMEM131L, TMEM132A, TMEM139, TMEM145, TMEM150C, TMEM164, TMEM177, TMEM178B, TMEM200B, TMEM229B, TMEM238, TMEM26, TMEM45B, TMEM47, TMEM63B, TMEM74, TMEM92, TMPRSS13, TMPRSS2, TMTC1, TNC, TNFAIP2, TNFRSF10A, TNFRSF10C, TNFRSF10D, TNFRSF11B, TNFRSF12A, TNFRSF18, TNFRSF8, TNK2, TNNT1, TNRC18, TNS2, TNS3, TNXB, TOMM22, TONSL, TOP6BL, TOR2A, TOR3A, TOR4A, TP53I11, TP53I3, TP53INP1, TPM2, TPST1, TPTE, TRAFD1, TRAM2, TRANK1, TRAPPC6A, TRERF1, TRHDE, TRIB2, TRIM47, TRIM55, TRIM58, TRIM59, TRIM62, TRIM68, TRIM9, TRIML2, TRIO, TRNP1, TRPC4, TRPM2, TRPS1, TSC22D4, TSHZ3, TSPAN12, TSPAN13, TSPO, TSPYL1, TSTD1, TTC28, TTC38, TTC39A, TUB, TUBA4A, TUBB2B, TUBB4A, TUBB6, TUSC3, TUT4, TWIST1, TXNRD1, TYW2, UACA, UAP1, UBAP2, UBASH3B, UBB, UBE2E2, UBE2G1, UBE2J1, UBE2QL1, UCHL1, UCK2, UGT3A2, UGT8, UHRF1, ULBP1, ULK1, ULK2, UNC5B, UNC5C, UPP1, UQCRC1, USP1, USP32, VANGL2, VAV1, VAV3, VCL, VDR, VGLL3, VILL, VIM, VIPR1, VIPR2, VMP1, VPS35L, VPS50, VPS53, VSIR, VWA1, WDR33, WDR55, WDR59, WDR87, WLS, WNK3, WNK4, WNT3, WNT4, WNT5B, WNT7B, WRN, WT1, WTIP, WWC2, WWOX, WWTR1, XAB2, XBP1, XK, XXYLT1, XYLT1, YOD1, YPEL3, ZBED8L, ZBTB38, ZBTB42, ZBTB47, ZBTB7B, ZC3H12A, ZC3H12C, ZC3HAV1L, ZCCHC24, ZCCHC4, ZCWPW2, ZDHHC11, ZDHHC2, ZEB1, ZER1, ZFHX4, ZFP37, ZFP62, ZFP82, ZFPM1, ZFPM2, ZFYVE9, ZG16B, ZHX2, ZIC1, ZIC2, ZIC4, ZMAT1, ZMAT4, ZNF114, ZNF140, ZNF141, ZNF160, ZNF169, ZNF215, ZNF257, ZNF274, ZNF277, ZNF280B, ZNF3, ZNF300, ZNF331, ZNF347, ZNF354C, ZNF362, ZNF382, ZNF394, ZNF395, ZNF415, ZNF418, ZNF426, ZNF429, ZNF469, ZNF496, ZNF503, ZNF516, ZNF518B, ZNF519, ZNF549, ZNF551, ZNF559, ZNF578, ZNF582, ZNF583, ZNF585A, ZNF589, ZNF597, ZNF610, ZNF655, ZNF662, ZNF667, ZNF671, ZNF682, ZNF7, ZNF703, ZNF71, ZNF714, ZNF747, ZNF785, ZNF789, ZNF827, ZNF84, ZNF844, ZNHIT1, ZSCAN12, ZSCAN16, ZSCAN18, ZSCAN30, ZYX

Column: srep24706-s2.xls-Table_S3-Table_S3_Enrichment_of_PC_left_and_KEGG_right_pathways_after_integration_of_RRBS_and_mRNA-Seq
Caption: Supplementary Table
Genes (145): ADM, AIFM2, APH1B, ARAP3, ARHGAP10, ARNT, ATF3, BAG4, BCAT1, BDNF, BIN1, BMP6, BRCA1, BTG2, CAPN2, CARD11, CAV2, CBFA2T3, CD47, CDCA7, CDH1, CDH2, CEBPD, CHRDL1, CLDN1, COL18A1, COL4A1, COL5A1, COL6A1, COL6A2, CSPG4, CTHRC1, CXCL12, DGKA, DUSP5, DUSP8, EGLN3, EGR2, EGR3, ENG, EOMES, ERBB4, ESR1, ETS1, FBN1, FGF2, FGFR2, FHL2, FLT4, FOXA1, FOXG1, GADD45G, GATA2, GATA3, GFI1, GNA14, GNA15, GNAI1, GNAO1, GPX1, HBEGF, HK2, HLA-A, HMGA1, HTT, ICAM1, ICAM2, ID2, IGF2BP1, IGFBP3, IKBKG, ITGA1, ITGA4, KALRN, KIFC3, KMT5B, KRT19, LAMA1, LAMB3, LAMC2, LIMA1, LRP5, MAF, MAP3K1, MDFIC, MMP14, MSN, MYO6, NCOA2, NFATC4, NKD2, NKX2-5, NRG1, NT5E, NUDT16L1, ODC1, PBX1, PDGFB, PDGFD, PGM1, PIK3R1, PIP5K1B, PLAU, PLAUR, PLEKHA7, PLIN2, POU4F1, PPP1R15A, PRKCQ, PTPN6, PTPRM, PVR, RALB, RASSF1, RET, RHEB, RIN1, ROR2, S100A2, S1PR1, S1PR3, S1PR5, SDC2, SH2D2A, SH3GL2, SIPA1, SKI, SLIT2, SMAD6, SMURF2, SYK, TCF7, TFF3, TGFB1I1, THBD, TMPRSS2, TNFRSF10A, TNFRSF10C, TNFRSF10D, TNFRSF18, TP53INP1, ULK2, VDR, VIPR1, WNT7B

Column: srep24706-s2.xls-Table_S3-Unnamed_3
Caption: Supplementary Table
Genes (144): ADM, AIFM2, APH1B, ARAP3, ARHGAP10, ARNT, ATF3, BAG4, BCAT1, BDNF, BIN1, BMP6, BRCA1, BTG2, CAPN2, CARD11, CAV2, CBFA2T3, CD47, CDCA7, CDH1, CDH2, CEBPD, CHRDL1, CLDN1, COL18A1, COL4A1, COL5A1, COL6A1, COL6A2, CSPG4, CTHRC1, CXCL12, DGKA, DUSP5, DUSP8, EGLN3, EGR2, EGR3, ENG, EOMES, ERBB4, ESR1, ETS1, FBN1, FGF2, FGFR2, FHL2, FLT4, FOXA1, FOXG1, GADD45G, GATA2, GATA3, GFI1, GNA14, GNA15, GNAI1, GNAO1, GPX1, HBEGF, HK2, HLA-A, HMGA1, HTT, ICAM1, ICAM2, ID2, IGF2BP1, IGFBP3, ITGA1, ITGA4, KALRN, KIFC3, KMT5B, KRT19, LAMA1, LAMB3, LAMC2, LIMA1, LRP5, MAF, MAP3K1, MDFIC, MMP14, MSN, MYO6, NCOA2, NFATC4, NKD2, NKX2-5, NRG1, NT5E, NUDT16L1, ODC1, PBX1, PDGFB, PDGFD, PGM1, PIK3R1, PIP5K1B, PLAU, PLAUR, PLEKHA7, PLIN2, POU4F1, PPP1R15A, PRKCQ, PTPN6, PTPRM, PVR, RALB, RASSF1, RET, RHEB, RIN1, ROR2, S100A2, S1PR1, S1PR3, S1PR5, SDC2, SH2D2A, SH3GL2, SIPA1, SKI, SLIT2, SMAD6, SMURF2, SYK, TCF7, TFF3, TGFB1I1, THBD, TMPRSS2, TNFRSF10A, TNFRSF10C, TNFRSF10D, TNFRSF18, TP53INP1, ULK2, VDR, VIPR1, WNT7B

Column: srep24706-s2.xls-Table_S3-Unnamed_9
Caption: Supplementary Table
Genes (174): ABAT, ABLIM3, ACAA2, ACSL1, ADRA2C, AGPAT3, ALDH1A3, ALDH2, ALPL, ANPEP, ARNT, ARNT2, ASS1, ATP6V1C2, B3GALNT1, BCAT1, BDH1, BDNF, CACNA1D, CACNA1H, CACNG4, CADM1, CAPN2, CAV2, CBR3, CBS, CD47, CD58, CDH1, CDH2, CDH3, CHPF, CHRNA7, CHRNB1, CKB, CLDN1, CLDN7, CMBL, COASY, COL4A1, COL4A2, COL5A1, COL6A1, COL6A2, CTPS2, CXCL1, CXCL12, DAPK1, DEGS2, DGKA, DRD1, DUSP5, DUSP8, EFNA4, EGLN3, EPHA1, EPHB1, ETS1, F2R, FBP1, FGF13, FGF18, FGF2, FGF5, FGFR2, FLNC, FLT4, GABBR2, GABRA5, GABRB3, GABRG3, GADD45G, GALE, GALNT14, GALNT3, GAMT, GATM, GDA, GLUL, GNA14, GNA15, GNAI1, GNE, GNPDA2, GRIK3, GRM4, GSTP1, HK2, HLA-A, HLA-B, HRH1, HTR7, ICAM1, ICAM2, IDH2, IKBKG, IMPDH1, INPP1, ITGA1, ITGA4, LAMA1, LAMB3, LAMC2, LAMC3, LDHB, LPAR1, LPAR3, LPCAT2, MAN1A1, MAOB, MAP3K1, MAPK8IP2, ME1, ME3, MGAT4A, MRAS, MRI1, NDUFA3, NFATC4, NMNAT2, NMNAT3, NRCAM, NT5E, NTNG1, ODC1, P2RX2, P2RY1, PARVA, PARVB, PAX8, PCYT2, PDGFB, PDGFD, PFKP, PGM1, PIK3R1, PIP5K1B, PLCE1, PLXNB1, PSAT1, PTPRM, PVR, RALB, RASSF1, RET, RHOD, RPS6KA2, RPS6KA6, S1PR1, S1PR3, S1PR5, SDC2, SEMA3F, SEMA4C, SLIT2, SLIT3, SMO, SMS, ST3GAL1, ST3GAL2, ST3GAL5, TBXA2R, TCF7, TCIRG1, TK2, TLR2, TSPO, TUSC3, UGT8, UPP1, VIPR1, VIPR2, WNT7B, XYLT1

Column: srep24706-s2.xls-Table_S3-Unnamed_12
Caption: Supplementary Table
Genes (172): ABAT, ABLIM3, ACAA2, ACSL1, ADRA2C, AGPAT3, ALDH1A3, ALDH2, ALPL, ANPEP, ARNT, ARNT2, ASS1, ATP6V1C2, B3GALNT1, BCAT1, BDH1, BDNF, CACNA1D, CACNA1H, CACNG4, CADM1, CAPN2, CAV2, CBR3, CBS, CD47, CD58, CDH1, CDH2, CDH3, CHPF, CHRNA7, CHRNB1, CKB, CLDN1, CLDN7, CMBL, COASY, COL4A1, COL4A2, COL5A1, COL6A1, COL6A2, CTPS2, CXCL1, CXCL12, DAPK1, DEGS2, DGKA, DRD1, DUSP5, DUSP8, EFNA4, EGLN3, EPHA1, EPHB1, ETS1, F2R, FBP1, FGF13, FGF18, FGF2, FGF5, FGFR2, FLNC, FLT4, GABBR2, GABRA5, GABRB3, GABRG3, GADD45G, GALE, GALNT14, GALNT3, GAMT, GATM, GDA, GLUL, GNA14, GNA15, GNAI1, GNE, GNPDA2, GRIK3, GRM4, GSTP1, HK2, HLA-A, HLA-B, HRH1, HTR7, ICAM1, ICAM2, IDH2, IMPDH1, INPP1, ITGA1, ITGA4, LAMA1, LAMB3, LAMC2, LAMC3, LDHB, LPAR1, LPAR3, LPCAT2, MAN1A1, MAOB, MAP3K1, MAPK8IP2, ME1, ME3, MGAT4A, MRAS, MRI1, NDUFA3, NFATC4, NMNAT2, NMNAT3, NRCAM, NT5E, NTNG1, ODC1, P2RX2, P2RY1, PARVA, PARVB, PAX8, PCYT2, PDGFB, PDGFD, PFKP, PGM1, PIK3R1, PIP5K1B, PLCE1, PLXNB1, PSAT1, PTPRM, PVR, RALB, RASSF1, RET, RHOD, RPS6KA2, RPS6KA6, S1PR1, S1PR3, S1PR5, SDC2, SEMA3F, SEMA4C, SLIT2, SLIT3, SMO, SMS, ST3GAL1, ST3GAL2, ST3GAL5, TBXA2R, TCF7, TCIRG1, TK2, TSPO, TUSC3, UGT8, UPP1, VIPR1, VIPR2, WNT7B, XYLT1

Column: srep24706-s2.xls-Table_S6-Table_S6_Integrated_data_between_RRBS_mRNA-Seq_and_sRNA-Seq_in_comparison_of_chemoresistant_versus_chemosensitive_cells
Caption: Supplementary Table
Genes (159): ABCC3, ABCG1, ABI3, ADD2, ADGRL2, ADM, AKAP12, ALDH1A3, ANPEP, ANTXR1, ARFGAP3, ARHGAP23, ATPAF1, BEX2, BSPRY, BTG2, BTG3, CA12, CACNG4, CAPN2, CAV2, CBFA2T3, CBS, CDC42BPG, CDC42EP1, CDC42EP3, CDH1, CDH2, CHRDL1, CLIP3, CLIP4, CNN3, COASY, COCH, COL4A2, COL6A1, CPEB1, CREB3L1, CRLF1, CSPG4, CXCL16, CXXC5, CYBRD1, DENND2D, DGKA, DKK3, DST, EGLN3, EPCAM, ESRP2, ETS1, FAM110C, FBN2, FGF5, FLNC, FOXD1, FOXG1, FSD1, FSTL1, FXYD5, G3BP1, GALNT3, GATA3, GJC1, GLUL, GNB4, GNE, GNG11, GPR160, GPX1, GRHL1, GSDME, HBEGF, HLA-A, HMGA1, HSPB8, ICAM1, IGF2BP1, IGF2BP2, IGFBP2, IGFBP3, IKBKG, INA, IRX2, IRX3, KCNK6, KMT5B, LAD1, LAMC2, LARGE1, LARP6, LAYN, LIMA1, LYPD6B, MAL2, MAP7, MARVELD2, MCAM, ME1, MELTF, MRI1, MSN, MYH14, MYO1C, MYO5C, NPAS2, NRCAM, NRG1, NRIP3, NT5E, OAF, OLFM1, OSGIN2, OVOL1, PAX8, PDLIM4, PGM1, PHF10, PLAU, PPP1R14C, PPP1R3C, PRSS21, PSAT1, PTPRM, PVR, PXDN, RAB32, RAB3B, RASD1, RCN1, RET, RHEB, RIMS2, RSPO4, S1PR1, SACK1A, SDR42E1, SLC36A4, SLC43A3, SLC44A2, SLC6A15, SPARC, SPINT2, SYT10, TACSTD2, TMBIM1, TMEM150C, TNFRSF10D, TP53I11, TP53INP1, TPM2, TRHDE, TRIM59, TSPAN13, TUBB6, TUSC3, TUT4, TXNRD1, ZNF714

Column: srep24706-s2.xls-Table_S7-Table_S7_Enrichment_of_KEGG_pathways_after_integration_of_RRBS_mRNA-Seq_and_sRNA-Seq
Caption: Supplementary Table
Genes (37): ALDH1A3, ANPEP, CA12, CAPN2, CAV2, CBS, CDH1, CDH2, COASY, COL4A2, COL6A1, CPEB1, DGKA, EGLN3, ETS1, FGF5, FLNC, GALNT3, GLUL, GNE, HLA-A, ICAM1, IKBKG, LAMC2, ME1, MRI1, MYH14, NRCAM, NT5E, PAX8, PGM1, PSAT1, PTPRM, PVR, RET, TNFRSF10D, TUSC3

Column: srep24706-s2.xls-Table_S7-Unnamed_3
Caption: Supplementary Table
Genes (35): ALDH1A3, ANPEP, CA12, CAPN2, CAV2, CBS, CDH1, CDH2, COASY, COL4A2, COL6A1, DGKA, EGLN3, ETS1, FGF5, FLNC, GALNT3, GLUL, GNE, HLA-A, ICAM1, LAMC2, ME1, MRI1, MYH14, NRCAM, NT5E, PAX8, PGM1, PSAT1, PTPRM, PVR, RET, TNFRSF10D, TUSC3

Column: srep24706.nxml--Genes
Caption: also greatly/significantly differed in the clinical pre-chemotherapeutic samples between chemoresistant and chemosensitive TNBC patients (**Table 1**)  17-gene signaturePHF10PSAT1PVRTRHDETUSC3
Genes (6): ABCC3, AKAP12, ANPEP, ANTXR1, BTG2, CAPN2

Column: srep24706.nxml--Genes_1
Caption: also greatly/significantly differed in the clinical pre-chemotherapeutic samples between chemoresistant and chemosensitive TNBC patients (**Table 1**)  17-gene signaturePHF10PSAT1PVRTRHDETUSC3
Genes (6): CAV2, CLIP4, CRLF1, CYBRD1, DKK3, MELTF

Column: srep24706.nxml--Genes_2
Caption: also greatly/significantly differed in the clinical pre-chemotherapeutic samples between chemoresistant and chemosensitive TNBC patients (**Table 1**)  17-gene signaturePHF10PSAT1PVRTRHDETUSC3
Genes (5): PHF10, PSAT1, PVR, TRHDE, TUSC3
